Paper: PMC5451068
Gene lists read by software from the paper's tables and supplementary files (Rummagene). Names were converted to human gene symbols, whatever the organism studied; row order is not kept.

Column: pone.0178532.s007.xlsx-S2Table-Top_Co-expressed_Gene_in_Network
Caption: **S2 Table**  Prioritized ASD-associated lncRNAs.The table contains prioritized candidate ASD-associated lncRNAs, ranked by module. Modules enriched for ASD risk genes are prioritized, followed by modules enriched for lncRNAs. LncRNAs within the same module are ranked in descending order of overlaps with ASD-associated CNVs. For each lncRNA, we also show the log2 fold change in the ASD cortex, module assignment within the developmental co-expression network, the most highly correlated (Cor) protein-coding gene in the network, and the SFARI ASD risk score for each correlated gene.(XLSX)  Click here for additional data file
Genes (106): AAMDC, ACACB, ACTA2, AGBL4, AGTRAP, ALDH1L1, ANKRD13A, ARHGAP24, ARHGEF37, ASPA, ATRNL1, BBOX1, BCO2, CACNA1B, CACNA1I, CALHM1, CAMK2G, CCK, CD22, CERS6, CFAP52, CHAD, CLCA4, COL5A3, CRYGS, CYP24A1, DDO, DLEC1, DMXL2, DNAJB4, DNAJC5, DOK4, ECHDC2, FAM187A, FANCE, FBXO40, FGF1, FJX1, FRMPD4, GARIN1A, GLRA2, GPR37, GPR61, GRIN1, GTF2A2, HIBCH, HIPK4, HPN, HTR3B, HTR5A, IRAG1, KCNA1, KCNK4, KCNS1, KCTD14, KLK7, LCNL1, LRRC73, MAP4K4, MDK, MTURN, NOTCH4, NR0B1, NREP, NSRP1, NSUN7, PAK6, PCDH15, PDE8A, PHF2, PLPP4, POLDIP3, POPDC3, PRSS16, PTPRN2, RFPL1, RHBDL2, RIGI, RNF26, S1PR5, SH2D5, SLC25A45, SMYD1, SPTSSB, SRGAP1, SRPK3, ST8SIA3, STAR, TAOK1, TAP1, TESPA1, TEX29, TLCD1, TMEM178A, TMEM268, TMEM63A, TOR2A, TPRN, TUBA8, VAMP3, VCAN, VSTM2A, VWA7, ZNF324, ZNF814, ZSWIM9

Column: pone.0178532.s007.xlsx-S2Table-Nearest_Gene_to_lncRNA
Genes (110): ABCG1, ACSF3, ACTC1, ADGRA1, ALDH1A3, ARL8B, ASPRV1, B3GAT1, BACE2, BAIAP2, BANP, BCKDHB, BCL7A, BHLHE23, BMPER, BRD1, BTG1, CABP1, CALML3, CAMK2G, CATSPERZ, CD63, CERS2, CERS6, CFAP46, CHRNB2, CIMIP5, CLPTM1L, CTNNA2, DDX18, DIP2C, DLX6, DMXL2, EDRF1, EFNB2, EMC1, EPCAM, ETNK1, FAM187A, FLRT2, FRMD8, FZD6, GALC, GALNT9, GPR158, GRAMD2B, GRIA2, GSN, HEXIM1, HTR5A, KAZN, KCTD14, KLC2, MFSD1, MRPL44, MTLN, MTURN, MUC3A, MXRA5, MYO5C, NCAM2, NHSL1, NPAS4, NSUN2, NTM, OLFM1, PACRG, PDE4D, PEBP4, PLPP4, PROX1, PSMB9, PXDC1, RAPGEF4, RFPL1, RGP1, RNF144A, RNF26, RORB, RPL38, SEPTIN7, SLC16A1, SLCO4A1, SMIM43, SPTBN1, SRGAP1, SRP14, STAMBPL1, STRBP, STXBP5, TBC1D22A, TENM2, TMC6, TMEM123, TMEM132C, TMEM132E, TMEM37, TMEM63A, TNRC18, TNS2, TRHDE, TUBA1C, VCAN, VSTM2A, YTHDF1, YWHAQ, ZC3H13, ZDHHC20, ZNRF1, ZSWIM6
